Paper: PMC11321285
Gene lists read by software from the paper's tables and supplementary files (Rummagene). Names were converted to human gene symbols, whatever the organism studied; row order is not kept.

Column: BLOODA_ADV-2023-012538-mmc1.pdf-2-Unnamed_0
Genes (23): ABO AKT2 C2 CCDC3 CD36 CYP1A2 FCER1G GNAZ GP6 HEMK2 IRAG1 ITGA2 ITGB3 ITPR1 KCNQ1 MAP2K2 MAP2K4 MAPK14 MPIG6B NR3C2 P2RY12 PEAR1 PECAM1
